Paper: PMC5335706
Gene lists read by software from the paper's tables and supplementary files (Rummagene). Names were converted to human gene symbols, whatever the organism studied; row order is not kept.

Column: srep43294.nxml--Symbol
Caption: signatures that can effectively predict the treatment responses of each regimen are shown in **Table 2**  Genes selected for the three regimens. Multiple probes are selected for some genes (e.g. NFIB and H2AFZ)SLC12A7GZMBTAF6LXCL2NFIBMETRNESR1ROPN1BTTKTXNDC5CCND1RARRES1E2F3MELKCYP2B7PPTTG1MCM2DEKH2AFZTPX2SLC25A4MCM6BRP44LZTFL1CRY2CDC25BPNPAURKACDKN2CTOPBP1BCS1LC18orf10STK38PSRC1RALASRIFEN1SNX3NR4A2SAP30SAA1/2CCNA2ADIPOQC11orf67
Genes (43): AAMDC, FEN1, RARRES1, ESR1, ADIPOQ, MCM2, TAF6L, H2AZ1, METRN, STK38, CCNA2, TTK, AURKA, SRI, TXNDC5, DEK, MPC2, TPX2, SNX3, PTTG1, CCND1, SAP30, MCM6, PSRC1, GZMB, CDC25B, TPGS2, CRY2, TOPBP1, CYP2B6, RALA, E2F3, PNP, XCL2, CDKN2C, LZTFL1, SLC25A4, MELK, ROPN1B, SLC12A7, NFIB, BCS1L, NR4A2
